Paper: PMC10952533
Gene lists read by software from the paper's tables and supplementary files (Rummagene). Names were converted to human gene symbols, whatever the organism studied; row order is not kept.

Column: TJP-601-2407-s002.xls-Table_S1-Unnamed_2; TJP-601-2407-s002.xls-Table_S2-Unnamed_2
Genes (212): FKBP5, PPIL3, SACS, HSPA9, GAK, DNAJC15, XAB2, IFT88, DNAJC3, PPIA, HSPA2, TRAP1, SKIC3, DNAJC25, PDIA5, STIP1, OGT, PFDN4, PHB2, IFIT5, DNAJC1, DNAJB4, UXT, LONRF3, SEC63, APPBP2, HSCB, PFDN5, PLOD3, DNAJA2, HSPA1A, IFIT2, TMX1, SIL1, TTC32, FKBP11, PPIL1, TOR3A, AFG3L2, DNAJC8, HYOU1, HSPA4L, SERPINH1, TTC21B, FKBP3, ERLEC1, QSOX1, PDRG1, DNAJB11, PPIF, HSP90AB1, PDIA3, PPP5C, FKBP9, PFDN1, CCT8, DNAJC19, P4HA1, PDIA6, HSPD1, WDTC1, ST13, GRPEL1, DNAJB9, HSPA14, MZB1, ZC3H7B, BAG3, CCT7, HSPA1L, HSP90AA1, CCT3, PTGES3, FICD, HSPE1, HSPA4, TXN, NLN, ERP29, CCT4, LONRF1, TMTC2, SGTA, HSPA6, TTC9, DNAJC5, PPIAL4A, DNAJC17, SUGT1, EDEM1, TTC9C, TCP1, PRDX4, PPID, TTC8, DNAJB12, CLPX, HSPA1B, TTC7B, TMTC4, CDC27, TXNDC16, FKBP14, CLPB, PFDN6, RPAP3, DNAJB14, NASP, CCT2, HSP90B1, PDIA4, SGTB, DNAJB1, HSPB1, TXNRD1, PPIB, SRP72, DNAJB6, PPIH, BBS4, DNAJA4, TOMM34, TTC14, DNAJC11, P4HB, DNAJC21, DNAJC10, IFIT3, TXNDC11, TOR4A, ERP27, MKKS, TTC12, PFDN2, VBP1, HSPA8, AHSA1, DNAJC30, TTC3, FKBPL, BAG2, PLOD1, ID1, NKTR, FKBP4, DNAJA1, P4HA2, DNAJB2, PPIE, QSOX2, DNAJC9, DNAJC13, CRYAA, DNAJC7, HSPA13, IFT56, CTR9, TMTC3, TTC13, TTC19, ERP44, PHB1, TTC4, TTC5, CDC16, CCT6B, HSPH1, ANAPC5, EDEM3, STUB1, IFIT1, PTGDS, PPIL4, PPWD1, CNOT10, TMTC1, PPIAL4G, DNAJC28, TTC39B, PLOD2, DNAJC18, CALR, LRP2BP, FKBP8, ASPH, TMX4, GTF3C3, CCT6A, CRNKL1, CCT5, DNAJC24, TTC1, PPIG, AIP, DNAJC2, FKBP2, BCS1L, VCP, FKBP15, DNAJC14, TTC33, PRPF6, PSMG1, DNAJC16, GRPEL2, CDC37L1, PPIL2, BAG1, TTC7A, NCF2, EMC2, TTC27

Column: TJP-601-2407-s002.xls-Table_S1-Unnamed_3; TJP-601-2407-s002.xls-Table_S2-Unnamed_3
Genes (206): SKIC3, DNAJC24, CCT6B, CDC37L1, ST13, EDEM3, DNAJC13, XAB2, TTC32, PRPF6, HYOU1, DNAJC8, GRPEL1, TTC14, NLN, TTC5, GAK, DNAJC16, TMTC1, FKBP14, TMX4, STUB1, TMTC2, CTR9, PTGDS, SEC63, SIL1, PPIL2, SGTA, HSPA14, AHSA1, ASPH, PPIG, SACS, CLPB, TOR4A, TTC12, PHB2, CNOT10, PLOD1, CCT6A, DNAJB6, NASP, PPIE, QSOX1, DNAJA1, TTC9, HSPA4, CDC16, HSPB1, TTC21B, FKBP8, TMTC3, TRAP1, AFG3L2, LONRF1, CCT3, NCF2, PDIA5, FKBP9, HSPA8, EDEM1, LRP2BP, TTC39B, TTC7B, CLPX, OGT, PPWD1, PFDN4, SERPINH1, HSPA1L, RPAP3, TOR3A, HSPH1, IFT56, PPIH, TOMM34, DNAJB11, DNAJC30, DNAJC2, IFIT3, FKBP2, TXNDC16, HSPA4L, TTC33, CCT8, HSP90AB1, PPID, DNAJB4, QSOX2, P4HB, TTC8, IFIT1, LONRF3, FKBP4, PPIB, PFDN5, DNAJB12, PRDX4, ERP29, PFDN2, DNAJC11, HSPE1, IFIT5, CCT7, DNAJB14, TTC9C, GTF3C3, FICD, BBS4, TTC4, PPIA, HSPA2, HSCB, TMX1, IFT88, STIP1, TTC13, CCT4, PFDN1, TXN, PPIL3, FKBP15, VBP1, DNAJC28, FKBP5, PLOD3, HSPD1, DNAJC9, TXNDC11, PPIL4, HSPA9, TTC19, CCT2, PSMG1, DNAJB1, EMC2, PFDN6, PPP5C, PHB1, CDC27, DNAJC1, IFIT2, HSPA13, UXT, TXNRD1, DNAJC3, DNAJB2, CALR, DNAJA4, MZB1, FKBPL, WDTC1, MKKS, APPBP2, CCT5, PPIL1, TCP1, HSP90AA1, SUGT1, SRP72, PDIA6, FKBP11, DNAJC17, PPIF, BCS1L, DNAJC21, PLOD2, PDIA4, P4HA2, DNAJA2, TMTC4, HSP90B1, BAG2, ERP27, BAG1, DNAJC5, PTGES3, VCP, PDIA3, DNAJC15, DNAJC25, ERLEC1, DNAJB9, ERP44, DNAJC7, NKTR, DNAJC14, TTC3, ANAPC5, AIP, TTC27, DNAJC10, DNAJC19, HSPA6, GRPEL2, SGTB, TTC7A, FKBP3, CRNKL1, DNAJC18, ZC3H7B, PDRG1, TTC1, P4HA1, BAG3

Column: TJP-601-2407-s002.xls-Table_S3-Table_S3_List_of_all_upstream_regulators_identified_at_T0_using_a_threshold_of_-log_P_value_1_301_p_0_05
Genes (182): E2F4, ELANE, PTTG1, SS18, GFI1, WT1, PDX1, VHL, MYOD1, TNFRSF13C, FOXO3, PITX2, MXD1, SKI, H2AX, MMP12, IRF4, BACH2, KDM5B, NR4A1, GFI1B, NFATC3, MYCL, TP73, CDK9, EGR2, KAT5, SQSTM1, SMYD1, SMAD2, NRIP1, SP1, FOXO4, MDM4, EHMT2, ZNF451, FOXC2, STAT4, SATB1, NPAS2, SIN3A, RB1, STAT1, HOXA10, CCND1, GPS2, ELF1, NFE2L1, ERG, KLF3, ID4, EGR1, HOXA9, PPARGC1A, CREM, NR2F1, FOXO1, LMX1A, TP53, ZBTB7A, MED30, BCL6, PARP9, NRF1, E2F1, RBL1, JUND, TFEB, RRP1B, ELF4, MEOX2, FOXG1, YAP1, PTH, STAT6, TAF4, BRCA1, FOXP3, PFDN5, ELL2, N4BP2L2, KDM4A, SMARCA4, ZBED1, NFE2L2, ZBTB7B, DLX2, DNMT3B, ESRRG, NUPR1, HOXD3, IRF2, E2F3, NPM1, TCF3, CREB1, BRD1, CIITA, HSF1, LDB1, ASAH1, IRF7, XBP1, IRF8, NFKBIB, SPI1, PML, CDKN1A, SIRT6, HNF4A, GLI3, NR4A3, NKX2-3, PHF12, NFYB, IRF5, TAL1, HMGB1, KDM5A, LMNA, MEF2C, STAT2, BCL11B, MAF, RUNX2, LMO2, MSC, MYCN, NOTCH3, ARNT, TRIM24, SMAD3, CNOT7, IRF3, SMARCC2, SIRT2, ID3, TCF4, RFX1, TCL1A, IRF9, PLAG1, CERS4, NFATC2, VAV1, SIRT1, TFAM, GATA1, DRAP1, KLF5, USF1, REL, HOXD10, HR, MYF6, CDKN2A, ELK1, TBX21, HNRNPK, LMX1B, MED1, PPARA, NEUROD1, ONECUT1, LEF1, FOXP1, BARX2, AR, MLXIPL, NOC2L, ZXDC, NFYA, POU4F1, MAX, TRPS1, HSF2, IKZF3, IRF1, MYC, MAFK, ZEB2, TAF6

Column: TJP-601-2407-s002.xls-Table_S4-Table_S4_List_of_all_upstream_regulators_identified_at_T1_using_a_threshold_of_-log_P_value_1_301_p_0_05
Genes (207): NUPR1, PAWR, POU5F1, SIRT6, HNF4A, TCF4, PTH, ECSIT, TCF7, KDM5A, TAL1, XBP1, PTTG1, MLXIPL, PPARA, NR3C1, FOXO4, MYC, CBL, E2F3, SP4, TP73, TAF4, ARID5A, IER3, ID3, MYCN, NFATC2, GATA6, CREM, E2F6, ZBTB16, MSC, CEBPE, SMAD4, CIITA, NEUROD1, ZBTB17, KDM1A, PPARG, GATA1, SREBF2, LMNA, HOXA3, ETS1, FLI1, NFKBIA, STAT5A, SRA1, NFATC3, HSF2, IRF9, SIRT1, MNT, DRAP1, GATA3, STAT3, MYB, IRF4, RARA, IRF2, RB1, SATB1, VHL, NLRC5, TFEB, RELA, STAT4, CCAR1, HIF1A, BRCA1, TRIM24, RSF1, HOXD10, RRP1B, NCOA4, SMARCE1, JUNB, TCF12, NRF1, PML, NRIP1, HOXB7, LMX1A, GON4L, IRF8, KLF3, GFI1, PRDM1, PARP9, FOXP1, NAB2, MAX, PRDM16, STAT1, ELK1, PPARGC1A, WT1, MYBL2, TCL1A, YY1, ID1, STAT6, CNOT7, RAD21, BCL3, TRPS1, CTNNB1, PAX5, HMGB1, LDB1, NR4A3, NSD2, RCAN1, IRF5, FOXO3, HTT, RUNX1, PGR, ONECUT1, PHF12, CEBPD, KLF5, NFATC4, E2F2, ESR1, EP400, SPI1, CREBBP, UCHL5, KIDINS220, NR2F1, ZFPM1, SIRT2, TCF3, KMT2D, TP53, NFE2L2, IRF3, REL, TBX2, NFKB1, DACH1, E2F4, TOB1, ELL2, EBF1, CLOCK, NKAP, FOXC2, SMARCC2, SOX11, NPM1, STAT2, USP22, ZFP36, PAX6, NFYB, YAP1, HDAC4, FOXL2, IRF7, BCL6, IRF1, ETS2, IKZF3, MYCL, MMP12, FOS, MAFG, DHX9, NCOR2, NFE2L1, HOXA9, E2F1, FOXO1, APEX1, NR1H4, ESRRG, FOXP3, BARX2, NEUROG1, LMX1B, LMO2, KAT5, PPRC1, NKX3-1, NR4A1, CREB1, SMYD1, ZXDC, MXI1, GRHL2, VAV1, ARNT, MAFF, MXD1, TBX21, SMARCB1, RUVBL1, CDKN2A, CEBPA, BRD4, NHLH2, ZBTB7B, POU2AF1, KDM5B

Column: TJP-601-2407-s002.xls-Table_S5-Table_S5_Validation_of_Microarray_gene_expression_profiling_by_RT-qPCR
Genes (19): GZMK, RPL22, MGAM, FKBP4, BMX, CD3D, HSPH1, COMMD3, ARG2, CXCL8, FFAR2, SLC5A3, HSPA1A, PNLDC1, VNN1, MMP8, MMP9, ARG1, LGALS2

Column: TJP-601-2407-s002.xls-Table_S6-Unnamed_1
Genes (20): CD3D, CXCL8, PNLDC1, VNN1, FFAR2, HSPA1A, LGALS2, MGAM, ARG1, RPL22, FKBP4, GAPDH, BMX, MMP8, MMP9, COMMD3, SLC5A3, HSPH1, GZMK, ARG2
